Paper: PMC11881698
Source: Rummagene, which extracts columns of genes from supplementary tables. Genes are given as human symbols even where the study used another organism, and not in the table's order.

Column: btaf074.nxml-Table_2-Target_gene
Genes (10): BTBD10 DMBX1 DYNC2LI1 HOOK1 MORC4 POLB POLR2G RASGRP3 ST8SIA1 TCN2
